Paper: PMC11647622
Gene lists read by software from the paper's tables and supplementary files (Rummagene). Names were converted to human gene symbols, whatever the organism studied; row order is not kept.

Column: mmc1.docx-0-Protein_Name
Genes (7): MPL, POLE, TERT, BRAF, IDH2, CTNNB1, CALR
